Paper: PMC12622680
Gene lists read by software from the paper's tables and supplementary files (Rummagene). Names were converted to human gene symbols, whatever the organism studied; row order is not kept.

Column: medi-104-e45854-s001.docx-1-Supplementary_Table_2_MR_results_for_trans-QTL_and_Endometriosis
Genes (48): CCL19, CCL2, CCL20, CCL25, CCL28, CCL3, CCL4, CCL7, CD244, CD40LG, CD5, CD6, CDCP1, CST5, CXCL10, CXCL11, CXCL5, CXCL6, CXCL9, EIF4EBP1, FGF19, FGF21, GDNF, HGF, IL10, IL10RB, IL12B, IL13, IL18, IL1A, IL20RA, KITLG, LIF, LIFR, LTA, MMP1, OSM, SLAMF1, SULT1A1, TGFA, TNFRSF11B, TNFRSF14, TNFRSF9, TNFSF10, TNFSF11, TNFSF12, TSLP, VEGFA
